Gene lists read by software from the paper's tables and supplementary files (Rummagene). Names were converted to human gene symbols, whatever the organism studied; row order is not kept.

Genes (514): LMTK1, RBM28, SH3GL1, ABCA12, HTATIP2, PIP5KL1, SRP68, GUCY1A1, UNC5B, APEX2, KIFC3, BICDL2, ARHGEF7, BCS1L, PICK1, ISYNA1, ENG, AGR2, FBXL4, GNAO1, SLC22A3, NCOA7, ZIC2, MED24, SCNN1A, EYA4, MAN1B1, PLA2G6, TRPS1, RGCC, ACSS2, IFT122, CAPNS2, NKIRAS2, CRIP2, ACHE, INHBE, PDK4, ASS1, PPHLN1, PHLDB2, DNAJA4, HFE, SCAND1, CDKN3, SUMF2, VLDLR, DNAH2, MAPT, ALDH6A1, UBE2H, ZNF185, AP3B2, RAD23A, SALL4, G6PC3, ADSS1, LATS1, SMAD9, TADA2A, FERMT2, JDP2, ANAPC11, NDUFA11, POLR3E, SPINK5, VEGFA, NUMA1, TEAD4, KLK1, STOM, ANKRD11, NR4A2, PPP1R16B, CHCHD10, PMEL, CPE, NR0B1, PTPRN2, AK7, NOTCH3, COMT, RASSF5, CELSR1, MARCHF10, TRIM41, CUEDC1, SLF2, SLC7A11, UBB, SERPINA3, RALGAPA1, ELMOD3, PDGFB, MAPK10, LAMA2, G6PD, CCNA1, AQP3, DCN, TBXAS1, HES5, NFE2L2, PPARG, RAB6B, SETMAR, IGF1, ZNF281, CSF3, NUP93, MYD88, MAFB, MEST, HPCAL1, ITPR1, DIP2A, PTK6, CDC45, CTF1, HR, SLPI, SCIN, KCNJ3, ANO6, ASNS, KAT14, TTF1, KLRG2, BUB1, ADRA1B, PCDH10, CTSL, TMEM92, MOCOS, POLDIP3, FBP1, CORO6, DDX11, SYTL1, IGF2, BICDL1, KCTD17, HERPUD1, SLC29A1, TP63, KRT6C, POT1, PXK, EGR3, CLIC3, AHNAK, PHKA1, MORF4L2, ANKRD2, KIAA1549, FOS, LY6D, ATG9B, MTHFD1L, BAIAP2, NONO, NPHP1, MAX, SH3BP2, TP53I11, ENDOV, APBB3, TUBGCP3, DIDO1, GSN, PLB1, NCOA4, CCDC102B, NEUROD2, TNNI2, CIRBP, SCNN1B, ALDH1A1, PALLD, AHSG, ALDH3A1, SYNE2, METTL23, DNMT3A, GRB7, MYL2, TFCP2L1, RHOBTB2, NXPH4, GRHL3, UPK2, FOXN1, ERC1, NFIL3, CKLF, SYNE3, TAF1C, EPPK1, CYP4B1, HYAL1, KLF4, POLR1H, MICA, SPINT2, CAPN8, MAP3K7, SSH1, TIMP4, VPS13B, CYTH4, DNAH17, DDX19B, TACC2, NEDD4L, REPS1, CHD1L, CUL3, CSRP1, HM13, KNSTRN, MLXIPL, CFAP58, GPRC5C, CHTOP, CDCP1, EGLN3, MCRIP1, ANAPC10, PAIP2, H3C6, RGS3, CSE1L, FXYD1, AMPD3, DOLPP1, LIF, ASAP3, ABCG1, TRIB1, PNPLA3, AMPH, ADM2, AMPD2, FMN1, TRIM9, WNK1, FOXA2, MSX1, C11orf86, VAV3, FBXW11, ADAM15, LSP1, ADRB2, NOD2, PDK1, CNOT4, VILL, CAMK2D, CD55, CPT1B, ABCC3, GBA1, EPS15, MACROH2A1, BGN, TEX264, TRAPPC6A, COBL, VGF, CAST, SSTR5, DIS3, CYP2D6, TNK1, NR2E3, RIPOR2, PPARD, NDRG1, PTPN11, DDR1, TEK, DHX30, NKRF, EFNA1, HAUS4, MLH1, CPAP, MAP2K5, FLRT1, PCK2, GABPB1, HID1, SMTN, IFT27, KIF26A, DNAJC12, LMTK3, MKS1, PTGES, FBP2, WNT3A, DLX4, KASH5, UPK3B, DLX3, FAM13A, RAP1B, PSMG4, EIF2B4, CRABP2, GSTZ1, IP6K2, LLGL2, ABCA2, HAS1, USP9Y, SCNN1G, PTGER2, EGR2, COCH, DUSP1, PBLD, SULT1E1, SYN3, IL20RA, FMC1-LUC7L2, LDLRAD3, ITGB2, RNF14, XBP1, INA, SLC39A6, H1-3, PSMD1, SIGIRR, EEF1A2, HROB, GGA3, SERPINA1, SH2B1, PRICKLE1, SUN1, GAREM1, ITGBL1, SLCO4A1, C1QTNF5, SLCO1B3, ELK4, SCG2, SULT2B1, ZBTB16, SF3B1, KRT16, NXN, HIPK2, KRT78, PATZ1, PID1, TNFAIP2, SRSF1, CASTOR1, CA9, EPHB6, PSMD2, FDXR, EVA1C, MARF1, FBXO11, TXNRD1, HBEGF, NR4A1, SHTN1, IMPDH1, KCNMA1, CASP14, DEDD2, DYRK4, MTNAP1, GRHL1, RRAGB, DGKD, RMND5B, SLC39A14, CD44, TRMT2A, ATAD3A, INHBB, PPP6R2, LDHC, CALML5, PLK4, DDX3Y, ACP3, HMOX1, SPRY4, NECAB2, TNS2, CAMK2B, FAHD1, MANEAL, EYA3, PARN, DCTN1, STK40, EMX2, BDH1, EWSR1, GNAL, STRA6, UFSP1, GDPD1, PRKAG2, H1-5, ZGPAT, PTGS1, YBX2, EGR1, PCDHGC3, QTGAL, HCAR1, KYAT1, SELENBP1, IFRD1, TLR4, KRAS, MDFIC, NFKBIB, TNFRSF18, IQCN, WWOX, POU4F1, ANKRD46, SMARCAD1, GPATCH2L, ACSL1, DCAKD, DDIT3, PAN2, H2BC21, SPAG4, ERRFI1, ELOC, DSP, FUZ, ANK3, CBX4, CACNG4, SPATA12, PLAGL1, ARFGAP1, MLPH, DSG3, SLC19A1, NECTIN1, PRAG1, SMAD7, B3GALT4, CDKN2B, CLCN7, EXD3, BID, TIMP3, PACSIN2, TSC22D1, ALPP, DKC1, ATG13, OSBPL5, MPHOSPH9, IL13RA2, SRPK2, BCAN, IFT88, GGA1, S100P, CXCL14, TRIM7, IL17RE, CPLX3, COL18A1, NAT16, SLC2A5, ITGA2B, CARHSP1, SDK1, NAE1, GLRB, HNRNPL, SIGMAR1, SLC7A8, EIF1AY, ARK2C, NEDD4, FOXF2, GUCY1B1, TGM1, LIPH, DAXX, TFPI, ROBO4, SLC25A17, BCL2L13, GTPBP3, TNXB, PLAC1, MSLN, MT1X, ATP5F1A, CSNK1D, IL6R, ARHGEF4, PDE4D, UNC13D
Column: pone.0215504.s009.xls-FromDEG_Scoring-To_Transcripts; pone.0215504.s009.xls-ToDEG_Scoring-To_Transcripts_s

Genes (1572): DNER, DDX3X, CDK5R2, BDH1, ZNF2, FMNL3, PTGES, MFNG, CDKN2B, RAPGEF4, NAV2, SLIT3, HACD4, ZNF276, BCS1L, ELF1, ALDH3B2, TOX, PBX1, CCDC102B, BTN3A1, NECAB3, S100P, HRCT1, ARHGEF4, PRDM15, ZNF566, HES5, INHBB, IFI27, PPFIBP2, CTSH, AKAP3, QRICH2, CNIH3, NR6A1, SLCO2A1, TRPT1, RNPS1, RHOBTB2, ZNF665, ARHGAP26, SYTL3, DENND6B, MYL9, KIAA0513, LGALS7B, PDE3B, EVA1C, GRHL1, LPXN, ATG13, PHKA1, METTL23, SCNN1G, RGCC, RHNO1, DDR1, VWA5A, ADRA1D, LMNB1, GSTM2, FN1, DBNDD2, PCDHB5, H3C6, IFIT3, GDF9, PNPLA3, RGL3, PRMT2, NPHP1, DUSP1, EFNB3, BGN, ACOT4, FPGT-TNNI3K, DKK3, UFD1, ST6GAL1, RPE, SMIM24, CA9, GJA1, C1QTNF6, USP44, SLCO1B3, HCLS1, DNAAF3, PER3, SMARCAD1, PADI2, SRSF1, BEX3, RNF103-CHMP3, SLC46A3, RAB19, RMND5B, ANO4, ANO1, RPL17, FCRLB, SCG5, FGFRL1, AK5, ZNF560, CCDC7, AKT3, NEURL1, ADGRL2, BEND7, NECTIN3, NECAB1, LAMA2, MAPK10, SAE1, ADAM23, LTBP1, ZNF821, ZNF79, ST3GAL4, TMEM92, KIZ, CDH8, GPR63, PLK4, FAM171A1, JADE1, ARMH1, RPS4Y1, DBI, POMZP3, SH2B1, SYT8, TGFB2, GPRASP2, LRP3, PCDHB6, ENTREP1, CCNB3, SERPINA3, STOM, CUEDC1, VCAN, GABPB1, SYCE1L, ADORA1, PALM, PINLYP, WWOX, IL31RA, ADM2, LMAN2L, C1QL4, GAL, SH3KBP1, NUP93, CHST10, PPARG, DRAM1, RARA, CRISPLD1, RASL10B, PDK1, ARMC12, SLC24A5, ZNF74, CREB3L1, TTLL7, DDX11, PALM2AKAP2, AP4S1, BEX4, CALML3, BMP7, PKIA, PPHLN1, FAM47E, GCAT, ATOH7, CAST, TDRD9, COXFA4L2, PRKACB, ZNF300, RRAGB, RPS17, TNS1, GEM, MCMDC2, PCSK1, AGER, SOCS2, GPM6A, OR1Q1, PRCD, AQP3, OAS2, TMEM61, DEDD2, FBXL4, SULT2B1, KLK5, HOXD13, PCDHA5, SH3BP2, KCNMB4, ARHGEF37, POLR1H, BRSK1, TSN, GDPD3, CCBE1, APOBEC3G, CLIC3, TMPRSS13, SERPINB8, PLAAT4, TATDN1, CACNG4, CADM2, TMEM178A, FBXO11, HOXA3, MLH1, KHDRBS3, ARMCX1, REPIN1, ARHGAP28, TTC7A, FBXW10B, UBB, TGM1, DAXX, TMEM255A, CYP27A1, KLK10, DPYSL4, GDPD1, CDCP1, CDIP1, ZNF195, CRYBG2, TNFRSF18, KIAA1549, SPACDR, IL6, MYL2, TMEM63C, SERPINB9, NSUN4, PLA2G4E, ZNF790, PSMG4, FOS, DUOXA1, LIPH, CYP2S1, CHTOP, CENPP, FBLN2, LMTK3, BAIAP2, PRKCQ, LAMC3, VAV3, CYP26B1, SUSD5, MPV17L, CALHM6, SMOC1, PAXBP1, DNAJC12, GPX3, ZNF578, DCTN1, MAF, RAET1E, CELSR1, RALGPS1, COMMD9, CXCL14, NKPD1, FAM167A, OAS1, ROR2, RETREG1, ZNF398, RERE, CREBZF, FAM111A, ZFTA, EPS15, CYREN, CLDN9, RNF144A, G6PC3, NES, IL12RB2, FSCN2, UPK3B, ELOC, SUMF2, PRAG1, KIF5A, MDH1B, ABCA12, GNL3L, SMC1B, ZFYVE27, DIDO1, INPP5F, DCLRE1C, EHD3, CDH16, SAPCD1, RASSF6, SLC25A34, ALDH1A2, SCN4B, MYADM, DNASE1L3, CAMK2B, LDHC, TP63, CAMK4, FERMT2, KLF14, NAE1, L1CAM, ZNF512, CACNA2D3, KAT5, MORF4L2, AK7, RAB39B, IDH1, SCG2, NKX2-8, TNFRSF19, B3GNT3, PLPP7, ERP27, TADA2A, PLAGL1, ERMARD, SLCO4A1, RIGI, CD163L1, ZNF470, PPP1R3G, CD14, TNFRSF10C, APLP2, FAM219A, ELFN1, SYT11, RHBDD1, CREBBP, MPP7, CACNG8, MED12L, RALGPS2, KIAA1217, MACROH2A1, SF3B1, IMPDH1, CHST2, EPGN, CUX1, PI15, SP100, NUP54, EFEMP2, ZFY, TRAPPC11, ATG9B, RAB39A, BCAT1, GALNT14, ROBO4, DIAPH3, STX16, TRIM22, EDNRA, ABCG1, CLMN, CPQ, TIMP4, ZNF239, WNT5A, ZNF780A, C2CD4A, SMARCA2, PLXDC2, EVA1A, ZNF90, BASP1, MAN1A1, BDNF, ANK3, DGLUCY, MCM4, DNMT3A, ETV1, RTKN, LRRC8E, DMD, GRB7, ZNF33A, SELENBP1, TRO, BID, FSTL1, POU2F3, CARHSP1, BHLHE41, GALNT5, CYP2D6, DHRS12, MMP1, UBE2H, NXPH4, REEP2, NFKBIB, FAM149A, GREB1L, TSHZ3, TBCK, SCNN1A, CD70, SERPING1, SSBP3, SMAD6, SPAG4, ASNS, AOC3, DHRS4L2, ADAM19, ANPEP, NHS, APOBEC3H, SERPINC1, RAB17, CARD14, ZNF429, TP53I11, PCBD1, KAZN, NCAPG2, FAM114A1, ARL8A, WDR97, SLC45A1, COL18A1, ENG, EPB41L1, GPR4, EEF1A2, ATP2C2, CDYL2, COL27A1, SLC12A4, MOCOS, DAB2, CEACAM1, CDHR4, SBSN, TNNT2, GBP2, ERC1, CXCL6, TBX6, GRHL3, YBX2, SYNE4, WNT7A, CH25H, SH3TC2, SAMD9L, CLEC2B, DDX60, TEX22, ENDOV, BCL11A, NOTCH3, PRKAA2, ZNF267, NCOA4, OR10S1, SUSD2, FMC1-LUC7L2, LDLRAD3, ZNF281, CD74, ACSS2, TMEFF1, ATAD3A, TFPI, SCAND1, TMEM117, BCO2, GGT5, ACSF2, LTBP2, THBS2, ZNF577, CPAP, PCDHA6, PHETA2, ASIC2, MATN2, SYTL1, TCEAL7, CACHD1, PAIP2, TNNI2, PRRX2, IFIT2, AS3MT, CDHR1, SLC35C1, H4C6, CIRBP, FRAS1, CES4A, CYRIA, RBPMS, BKGD, APTX, HERPUD1, ST3GAL3, SLFN13, KLHL5, CDKL2, NR0B1, ZGPAT, ALPP, NFAT5, PSMA1, SCEL, ISG15, TXNRD1, REPS1, ZNF404, DSG3, GAREM1, COL21A1, SET, ODR4, TATDN3, PGBD1, ZFAND1, HPCAL1, ZNF345, HIC1, GBA1, ZNF200, F2RL2, PCDHGB2, PIK3AP1, ARL9, ECM2, NFIL3, ZIC2, C1QL3, TGM2, LIPT1, EXD3, GUCY1A1, PID1, TNXB, CDK2AP1, SATB1, APOL3, B4GALNT1, MAB21L1, CLN3, ARHGAP42, DPYSL3, LIMS1, KCNH3, ITPRIPL1, ENSA, SYT1, EGLN3, EDAR, CACNA2D1, WNT3A, FIGNL1, COMT, CALML5, SH3GL3, APOL1, SOBP, SLC16A9, FGF5, SULT4A1, ACBD5, NUAK1, C6orf52, SRP68, MEST, UNC5B, SFMBT2, ANXA8L1, PXK, FOXP1, GDF1, RTL8B, UPK3BL1, LONRF3, HRG, SGSM1, MICA, FRS2, STIL, PGCKA1, CUL3, THYN1, IRAK4, TYMP, WNT5B, PSMA5, MZF1, PNLDC1, ANAPC10, GGA1, COBL, ZNHIT3, STIMATE-MUSTN1, ZEB1, NPR2, ZNF157, CYP2J2, UBE2C, LYNX1, ACBD4, SNPH, HNRNPL, KCP, SULF1, AMPD3, SLC16A5, PGBD5, DYSF, CHGB, FOXN1, IFT88, CNTNAP2, CTSC, FASTK, FRMD6, MARCKSL1, LMO2, BAMBI, ABHD14A-ACY1, HHIP, PNLIPRP3, SMIM45, MBNL1, PLEKHH2, MUCL3, IRF7, NT5E, LAMA1, TTC22, LCP1, XKR3, COL5A2, ALDH1A1, GPRC5C, ZSCAN18, STK11, RRAGD, JCAD, ZNF43, LLGL2, SYNE3, P4HA3, TENM4, CDC45, EYA4, GSTM1, NRROS, IGFBP3, PDE4D, ZBTB16, ZFP42, MFAP4, IFNK, NFE2L2, NDRG1, ZNF257, ARMCX4, PRICKLE1, EXD2, ZBTB14, THY1, CEACAM6, TEK, ABI1, RBM28, DEGS2, TNFRSF11B, POLR3H, PATZ1, ADRB2, THEMIS2, MYPN, CYP4X1, N4BP2L2, OAT, VASH1, DLX2, OR2H2, PACSIN2, CENPW, SLC44A4, SYNE1, RAP1B, XAF1, SRPX, PML, BEST2, FGFR4, FAHD1, TRIM7, ZNF736, ZNF155, COL8A2, RBP4, ICAM4, ZFP28, ABLIM3, CASP14, MANEAL, ITGB6, ZNF484, BFSP1, CCND3, RAD23A, PDE6B, NEUROD2, PSMD2, FBXO28, SLC7A2, ZNF551, DACT1, FTCDNL1, CNOT4, CTF1, MMP10, H3C12, ABCA1, PCDHAC1, MAX, CYP4B1, KIFC3, MAP3K7, RFTN1, PTGS2, PELI2, MED24, ZNF69, SEC14L1, ARHGEF7, SOX2, RTL5, PSCA, ITGB1, DLX4, GPT2, NPB, H1-5, DOLPP1, PROM2, FAXC, FBP2, CIART, MX1, ZNF737, IFT27, CYBA, JPH2, COCH, KASH5, HOXD1, IGFBP7, SAXO5, KLHL13, ADCY7, CCDC85A, FLYWCH2, SEC31A, DLG1, SDK2, GTPBP8, NOD2, PDZRN3, ADAMTS1, NME1-NME2, SLC38A5, WNK3, XYLT1, IL7R, SPINK5, VAMP5, CKLF, PSMD1, ZNF644, SLC6A17, EGR2, CSDC2, CTNND1, MKX, KANK4, CPEB2, HID1, SLC44A3, MTHFD2, JDP2, PNMA2, DRD2, CAMK2D, MUC1, WNT2B, DLC1, APCDD1L, NEDD4, SLCO4C1, IFI6, VWA2, PLEKHB2, CLCN5, SPATA12, MLPH, RNF145, NPM2, CCDC184, ELK4, BEGAIN, TSPAN2, POLR3E, SERF2, FBXW11, WDR46, ODAD2, SDHD, TRIM41, CSNK1D, SLC19A1, FSD1, RGL2, EMX2, NEURL1B, LMTK1, POLDIP3, NUDT11, HAS2, NRG2, CLCC1, DDX19B, SYT17, PTGER2, STAT5A, ZNF771, RTEL1, LY6G6C, PCK2, FUZ, PBLD, GSN, LTBP4, NOS1, SPIN2B, EWSR1, EDA2R, PMEL, HOXB9, DUOX2, SORBS1, ICAM2, PCDHAC2, MTHFD1L, ENTPD3, CASTOR1, SPOCK1, IGFBP5, VIM, NLRP2, SMAD9, FAM43B, SLC2A3, AHSG, MCRIP1, AEBP1, CYP27C1, LBH, PTPN11, CC2D2A, STRA6, DNM2, ARFGEF3, PCDHGA12, OGFOD3, GNAL, CAPNS2, KRT16, GIPC1, KIF26A, SLC25A17, CELSR3, DCN, TBCCD1, ARHGAP40, CDK5RAP3, PYGO1, PRR16, PLPP1, ITPR1, DCAKD, IFI44, PCCB, CLCN7, SLC7A8, PRTFDC1, CERS3, COXFA4L3, PDGFB, PTK6, TFPI2, TM6SF1, CALHM2, CDH2, SALL4, PLA2G4D, LAMB3, INSL6, ZNF750, PGM2L1, ITGA2B, G0S2, IGF1, GRAMD2A, SPAAR, GPATCH2L, CYTH4, SYPL2, ITGB2, SSH2, PDE4DIP, PDGFRL, SSH1, SYN3, ZNF415, TNK1, PRSS21, SLC16A10, ANKRD46, ACHE, CHRNB4, HDAC9, GPC6, BRINP1, PLB1, SMTN, NR4A1, PCDHA4, RNF14, ITGBL1, SCAI, AHRR, GRK5, TNIK, FHOD3, NPEPL1, CSE1L, IARS1, SGPP2, GRIK2, PDK4, TMEM150C, C2CD4C, QRFPR, OBSCN, PDLIM5, CSF2, KIAA1549L, ZNF365, MYZAP, HMOX1, NRG1, FAAH, TEX264, TUBGCP3, CPPED1, SPARC, PCDHA1, RASGRF1, NEDD4L, PPP6R2, SLF2, ZNF619, DUS4L, SSTR5, LDLR, ANK2, CDH11, LYPD6, IL6R, CCDC120, PCOLCE2, FLI1, CLPTM1, NPTX2, ZNF30, TRPA1, CPLX3, DLX3, TACC2, PRSS36, TRPC1, UCP3, TNFAIP3, PAN2, ZNF469, PTHLH, TBXAS1, AGR2, PTPRN2, L3MBTL4, TRAPPC6A, NLRP1, ADGRL1, IP6K2, RTKN2, MAJIN, CRACD, PHACTR3, NRP1, SLC22A3, SPRY4, COL8A1, CPA5, AKR1C1, SYNE2, EPHX4, NRIP3, TICAM2, LZTS1, SLC43A3, C8orf88, DKC1, CARD11, IKBKE, PIEZO2, BST2, EDN1, MEX3B, SLC9A8, GSTT2B, GREP1, TSC22D1, MSRB2, USP9Y, BOC, CFH, CHAC1, SLC4A8, ARK2C, GRIP1, GPR176, APEX2, FGFR1, PITPNC1, KRAS, SRPK2, FRMD5, KCTD16, SLC39A6, FOXF2, FAM107B, PNPLA6, UCHL1, CTDSP1, GUCY1B1, MDFIC, TTYH2, GPR161, C7orf57, LHFPL6, SIGMAR1, TMSB4Y, HLF, SP110, FGFR1OP2, DDIT3, ISM2, SCNN1B, HR, ATP13A2, SVEP1, LDHB, SMOX, AP1M1, FMN1, ANAPC11, SCN8A, CEP85L, OSBP2, STC2, INHBE, RDH12, L1TD1, EME1, SLC61A1, NME4, CCNA1, CSRP1, SAA2, ZNF454, BAIAP2L2, STAU2, MMP2, MAPT, SLC2A5, MSX1, SAMSN1, ANO6, SETMAR, PCDHGC3, RIPOR2, HAS1, ABCA10, MAN1B1, MLXIPL, TNS2, CHSY3, MFAP5, ADAM15, NXN, IFRD1, H2BC21, SLC22A23, TANGO2, PRPSAP2, CAPN14, XBP1, SYT15, CDH13, LAMC2, ZNF662, PARN, EIF1AY, ABI3BP, PIP5KL1, FAM25A, TZMP1, QTRT2, NAT16, ZNF493, KRT81, AHNAK, PTGS1, FAM13A, IQCE, IL17RE, HERC5, MIA2, HFE, IL20RA, SELENOP, SIGLEC10, SLC10A5, DERL3, DDX3Y, NECTIN1, ANTXR2, CDH26, PPARD, C1orf115, ARHGEF40, CELF2, RTN3, TRPS1, TMEM74, EGR3, FAM86B2, ZNF677, MPHOSPH9, ETFDH, KCND1, KCNJ3, HIPK1, ANKRD2, LRP8, SLC39A8, OSBPL5, NPL, FEZ1, IFIT1, INSYN2B, RALGAPA1, BMAL2, PALLD, ZNF419, STK33, TUBAL3, BEX2, SYNGR4, HCAR1, ITGB3, UGT1A7, S1PR3, CORO2B, LSP1, SSTR1, PPP1R16B, C11orf86, FYN, UNC13D, NAV1, HM13, PCDHA13, ARHGAP22, CDKN3, QTGAL, REP15, TCAF2, LY6D, BLOC1S2, MASTL, LYPLA1, SERPINE2, LAMB2, SDC2, NFE2L3, CNRIP1, SPINT2, POU4F1, KRT34, BICDL2, BDKRB2, HYAL1, PLBD1, EPHB6, ADPRHL1, SLC7A11, CRABP2, HOXB13, CARD16, MAFB, MAP1B, AMPH, EEIG2, LIMCH1, UNC13A, ABCB8, PLA2G4A, DUOXA2, PCSK5, QPRT, AGL, PCDHGA6, DRC11, AP3B2, IGF2, TAF1A, TMEM106A, CFAP58, BCAN, LRRC8A, LGR6, SYNPO, MLLT11, BLACAT1, KCNMA1, CPT1B, TEX2, MARK1, H2AC15, TAGLN, BDKRB1, TEX30, ZNF93, METRNL, SH3BGR, ZNF253, FOXA2, TEX19, IQCH, ACSL1, TRAPPC3, SDK1, STON1, EYS, FAM171B, CBX4, ASAP3, DALRD3, HAUS4, STAC2, SEMA7A, UTY, NKRF, DCST2, FGF14, BICDL1, PRXL2B, SPDYE6, TMEM74B, TMC8, RHOT1, SHTN1, SERPINA1, VANGL2, TAF1C, IQCN, CYYR1, GPR137, STK40, UPK2, OASL, ADRA1B, MSLN, PLAC1, FLRT2, MATCAP2, CD46, FBP1, ZNF226, KBTBD11, TGM4, RBBP8NL, KLF12, SULT1E1, LIFR, PLA2G6, SLC10A4, ACADVL, TLR4, OLFML3, KDM5D, NFIX, GLRB, CLDN8, MAPRE2, DSP, ABCC3, NAALADL1, FXYD1, DIP2A, NUDT2, ANKRD45, FOXE3, GNAO1, ANXA6, TNFSF9, MEIOC, ACTN2, MALL, NR4A2, DOK3, MTNAP1, HERC6, ACTBL2, PIANP, H1-3, PNMA8A, SLPI, BATF3, WDR31, KYAT1, PHF23, ZNF486, RBP7, RIMKLA, AUTS2, SLC2A11, FBLN5, CPAMD8, THSD4, ITGA4, SECTM1, DYRK4, MPP1, EIF2B4, CAMK1G, PHLDB2, S1PR1, SLC26A6, SMIM2, STMN3, SLC25A18, CCT7, LRRC26, NUDT10, IRF6, BTD, MYEOV, PICK1, DNAJA4, CEL, MECOM, VILL, MAST4, SLC41A3, CHAD, SIPA1L2, ZNF185, CMPK2, ZNF182, TMEM98, ZNF467, C14orf132, ZDHHC11, CSF1, NKIRAS2, EDARADD, PLAAT1, SLC39A14, MYD88, EIF4E3, CHCHD10, ATF7IP2, ARL5A, DISP3, FIBCD1, SCIN, TLE6, PAPSS2, SIRPA, MCOLN3, ENTPD2, ZNF626, CSF3, AMN, ACP5, TNFRSF8, RASGEF1B, FDXR, MYEF2, CYP2R1, EHF, BLCAP, SMAD7, CAVIN4, NEGR1, MAMDC2, MDM2, HRK, PGBD2, ZNF213, ATN1, CAPN8, SHC4, TIAM2, MYH15, NIBAN1, FAM181B, KITLG, USP46, GDA, CX3CL1, SMO, KEL, ZNF572, PCDH7, HSD11B1L, CASP10, ZNF618, PLAC8L1, DHX30, GAS6, NRK, ZCCHC17, NTSR1, COL5A1, MVB12B, CLDN11, COL5A3, HTATIP2, ADAMTS6, CYB5R2, ALDH3A1, FNDC4, DGKD, CXCL10, VANGL1, TBL1X, EML1, SNCA, POU5F1, SFTA2, ZNF585A, POU6F2, ABCA2, HOMER2, ERRFI1, VGF, SH3GL1, CALB1, TRDMT1, INTS9, DNAH11, DTL, GTPBP3, CPA4, ADAMTS15, ZNF732, ANAPC15, BCL2, PRKAG2, C1orf56, MSRB3, BTBD16, MFAP2, BUB1, LRP12, TNFAIP2, MDK, NID2, UGT8, SAMD5, LARP4, ZNF20, NONO, FIBIN, KHDC1L, KLK1, COL9A3, VEGFA, HS3ST2, FLVCR2, AMIGO2, GPATCH8, KRT78, STAC, SUN1, CACNB2, ECHDC3, SMTNL1, MAGEH1, MFSD1, PTGR2, ZBTB7C, HBEGF, CCDC68, ADSS1, DDX43, ADAMTSL3, VCF1, NFKBIZ, PCDHB2, ADARB1, SLC4A9, GRB10, ACP3, PSEN2, TMTC1, PLAU, APBB3, NCOA7, PCDH20, PRODH, ANKRD11, GSDMB, ZNF227, TRIM9, MT1X, DLG3
Column: pone.0215504.s010.xlsx-Input_Genes_DAVID-Gene_Symbol
Caption: growth and developmental factors, cellular adhesion factors, Zn finger proteins and cellular membrane changes (**S5 Table**)  DAVID analysis.(XLSX)  Click here for additional data file

Genes (1489): IARS1, ANTXR2, CPT1B, HPCAL1, KRT16, GPAT3, CDH26, CES4A, C14orf132, GPR63, IGF2, SLC46A3, VWA5A, CYTH4, LLGL2, NXPH4, PRPSAP2, STIMATE-MUSTN1, SH3GL1, TSHZ3, OLFML3, PAIP2, FAM13A, RALGAPA1, PLAC1, SMOC1, KEL, ZNF619, ZNF560, CHCHD10, DPYSL4, SPAG4, TMEM61, PRSS36, DNM2, PMEL, PCDHAC2, MTHFD1L, REPS1, PDGFB, IQCH, QRFPR, SLC9A8, SPRY4, PCDHA13, CTNND1, SAE1, NLRP2, SEC31A, TNIK, HOXB9, CCT7, CYBA, PPARG, POU4F1, CREB3L1, GPT2, H2BC21, ARHGAP28, NFIX, TEX2, DNAH11, INPP5F, OAS2, COXFA4L2, COBL, DGKD, ADORA1, FOS, NPTX2, DBI, SAMD5, SET, NEURL1B, FAM171B, SH3BGR, NRG1, CELF2, HMOX1, ALDH1A1, SPATA12, BAIAP2, CCND3, AKAP3, PNMA8A, PLA2G4D, HYAL1, MAPK10, CYRIA, PCDHA5, ABCA10, TMEM92, TENM4, ZDHHC11, ZNF253, CNOT4, C1QL3, FBP2, CCDC102B, FIBCD1, ANPEP, L1TD1, ZNF577, FAM181B, SERPING1, ELOC, CC2D2A, LY6G6C, ZNF43, SMAD9, TRAPPC3, CUX1, RBPMS, RNF14, CH25H, BCAT1, PLA2G4A, SLC10A4, DNAAF3, PDE4DIP, PBX1, OR1Q1, CLDN8, SYT11, ENDOV, CPQ, MFSD1, CYYR1, LTBP1, DPYSL3, HCAR1, ITGB3, SELENBP1, PTHLH, SGPP2, ASAP3, PDLIM5, CDKN2B, KAZN, PGBD1, EXD2, ARHGEF4, P4HA3, PRCD, PRR16, TBCCD1, PTGS2, ANK3, TRIM7, SOX2, NOD2, IFIT2, JADE1, OAS1, BST2, DDIT3, WWOX, LIMCH1, IFT88, CRISPLD1, ATN1, CD70, TNFSF9, BDH1, BFSP1, FAM219A, ITGB6, HHIP, PGBD2, CIART, MAP1B, MATN2, VANGL1, MYEOV, SMARCAD1, PDGFRL, TBX6, NUP93, HR, FAM167A, CXCL10, ABCA12, TRIM41, TRAPPC6A, NKRF, SEC14L1, GRHL3, POLR3H, CTF1, UBE2H, SLC25A18, PLAAT1, SEMA7A, SMTNL1, TMEM178A, TNFRSF8, DSG3, SSTR5, XAF1, ZNF551, NLRP1, SYNGR4, TEX22, CYP4X1, GRAMD2A, TBCK, NR4A1, ARMH1, XBP1, PROM2, USP44, DUS4L, CALML5, CYB5R2, PRRX2, COL18A1, ADARB1, CAPNS2, SHC4, ZNF585A, CSRP1, SLC25A34, MFAP4, PLPP1, ITPR1, MALL, SIPA1L2, ZNF200, PELI2, WNT3A, ZGPAT, SLIT3, IL31RA, SYTL1, ARHGEF40, CAPN14, IGF1, C2CD4C, LMNB1, DAB2, CAMK4, LAMC3, EDN1, PCDHGA12, SLC7A8, KANK4, FAAH, LMTK1, TNFRSF10C, RAD23A, RPS4Y1, CLN3, PXK, ACADVL, PLB1, KLK5, MYH15, CPAP, PRICKLE1, NKX2-8, OASL, NRP1, G6PC3, PSMD2, ZNF195, CADM2, HOXD13, ISG15, ABLIM3, BATF3, GUCY1A1, KLHL13, POU5F1, SYCE1L, FOXE3, ANKRD2, MYADM, MASTL, SCAI, KIAA1549L, CCDC68, BRINP1, QPRT, FGF14, MAFB, AHSG, MDM2, SYN3, PAXBP1, BOC, CHGB, MEX3B, VWA2, PRKAG2, FDXR, AHNAK, BAIAP2L2, SLC61A1, LONRF3, YBX2, UCP3, TMTC1, SDC2, MECOM, PRMT2, SMC1B, ATG13, EGR3, GPATCH2L, PHETA2, CLIC3, IGFBP3, LIMS1, CYP2S1, IL6R, CYP2J2, BCAN, MFAP2, SRPK2, CYREN, PCCB, PDZRN3, DUSP1, TEK, POLDIP3, PNPLA3, RHNO1, ZFAND1, AMPD3, B3GNT3, L3MBTL4, SMIM45, DOK3, EXD3, ELF1, TANGO2, PTPRN2, DYRK4, PTGER2, KCNMA1, RAP1B, MCRIP1, NID2, ZNF276, GEM, TLR4, PALLD, PLAGL1, EGLN3, KRT81, COL5A2, FOXN1, MAN1A1, CNTNAP2, TZMP1, PICK1, CDKL2, TNS2, IGFBP7, BLCAP, BMP7, CSE1L, CTDSP1, LAMB2, TUBGCP3, N4BP2L2, COL21A1, APOBEC3G, MLXIPL, PLAU, CSNK1D, GPR137, NAALADL1, BLOC1S2, HERC6, HES5, TSC22D1, ABCG1, TMEM117, GNAL, DBNDD2, TAF1C, NPR2, NCAPG2, MEST, RHOBTB2, SPIN2B, CRABP2, CYP27A1, IMPDH1, CHTOP, MYPN, ATP2C2, AZIN2, SLC44A3, MSLN, JPH2, ST3GAL4, ANAPC11, OGFOD3, TYMP, ARMCX4, FEZ1, STIL, SULF1, BHLHE41, CDH2, SMTN, NSUN4, SF3B1, CORO2B, ZNF227, KRT78, CPEB2, LCP1, MMP10, ABCC3, ABCB8, CIRBP, SLC41A3, CMPK2, SH3TC2, BTN3A1, PLBD1, IP6K2, PAN2, ZNF2, MVB12B, UPK2, TRO, SLF2, TGM2, SCNN1G, RRAGD, RAB39A, COL8A2, GAL, WNT2B, CDK5R2, CDC45, DALRD3, AEBP1, LYNX1, ITGB2, MCOLN3, IRF6, APBB3, ABHD14A-ACY1, DMD, ASNS, PCDHA4, SLCO4C1, FTCDNL1, AQP3, FIBIN, RAB19, ZNF79, FGFR1, PID1, NOTCH3, KYAT1, ZBTB16, MX1, FHOD3, NAE1, GRK5, SLC2A11, NUDT2, CRACD, RASGRF1, FERMT2, GDF9, GRIP1, SLC7A11, SPDYE6, KIAA1549, GPRC5C, ADAMTS15, RNF144A, TIMP4, GSDMB, SYNE1, SLC44A4, TNFRSF18, TP63, LIPT1, RASGEF1B, PIEZO2, DAXX, PALM, COL5A3, FBXO28, CDCP1, KHDC1L, TEX30, MDFIC, ZNF467, CHSY3, C1orf115, MORF4L2, BTD, LIFR, CFH, SAMD9L, CLDN11, KLHL5, SLC22A3, ENTREP1, VGF, EYS, ATG9B, FAM111A, SDHD, KITLG, ANXA6, HDAC9, KBTBD11, ZNF780A, NT5E, ZNF93, MPHOSPH9, ZNF486, CARD14, SGSM1, TEX264, ARL9, DNAJA4, STK11, CLDN9, SLCO4A1, PDE6B, TMSB4Y, ARHGAP22, THSD4, TMEM255A, ZNF74, MKX, DNER, GRIK2, CAMK2D, FCRLB, NRK, BCO2, CACNG4, STOM, LIPH, OR10S1, DIP2A, ZNF821, ADPRHL1, CAST, PDE3B, METRNL, IRAK4, NPB, TFPI, KIF26A, EVA1A, MYZAP, CDH8, PRODH, SLC19A1, LAMB3, DDX19B, TMEM74B, RMND5B, PTGR2, GSTM2, LSP1, RAB39B, OBSCN, SERPINA3, DUOXA2, PPP1R16B, RNPS1, PKIA, SMIM2, CCNA1, TTC22, ZNF771, MAGEH1, SYT1, STK40, HAUS4, RGL3, RASL10B, CHAC1, ADCY7, EDA2R, SLCO2A1, BRSK1, KIZ, GNAO1, MCM4, SYT15, LBH, SDK2, MAST4, FOXA2, ETFDH, ZBTB14, ADSS1, NME1-NME2, SBSN, LGALS7B, RIMKLA, SH3BP2, RNF103-CHMP3, PGM2L1, ECM2, AOC3, MLLT11, DIDO1, DDX3X, NUAK1, SCN4B, MEIOC, GPR4, ICAM4, EIF2B4, TAF1A, FN1, TNS1, KHDRBS3, GBP2, CALHM6, DLG3, SERF2, PHACTR3, SPAAR, SFTA2, CARD16, CBX4, SYNE2, MATCAP2, GALNT14, TNFRSF19, TNFAIP3, MAX, KDM5D, HIC1, C6orf52, CDHR1, ELK4, PGBD5, PRDM15, AK7, C1QL4, ZNF267, RBP7, CELSR1, EHD3, UNC13D, STX16, CPPED1, ZNF662, STAC2, DERL3, EGR2, BUB1, PHLDB2, KLF12, DCLRE1C, FYN, HID1, SLC39A14, MMP2, ADAM19, SLC2A3, FBXO11, LDLRAD3, HM13, ERRFI1, GBA1, EPB41L1, DCST2, AMN, TATDN3, USP9Y, MZF1, UTY, HNRNPL, SLC22A23, ADAM23, LRP8, PRTFDC1, CEL, CTSC, PALM2AKAP2, BEX2, TBXAS1, RDH12, FRMD5, SSH1, SLC25A17, COL8A1, ARFGEF3, SLC16A9, AKR1C1, RTEL1, KASH5, THYN1, CAMK1G, ZNF677, C11orf86, LY6D, UGT8, KLK10, MDH1B, PLK4, TSPAN2, NEGR1, ABCA1, PLAC8L1, TMEM106A, PNLIPRP3, LTBP4, SLCO1B3, RHBDD1, CLEC2B, ZNF239, MYD88, ADRA1B, TRPS1, DNMT3A, SUMF2, SAMSN1, RTL8B, ZNF213, ARHGEF7, LDLR, ZNF257, SH2B1, GPM6A, DNASE1L3, NES, RERE, THBS2, POU2F3, MDK, ARL8A, CACNB2, MAPRE2, EME1, EML1, TNK1, FGFR1OP2, SP110, PCDHGC3, BGN, ZNF33A, DUOXA1, EEF1A2, SRP68, BEGAIN, VILL, TMEFF1, LARP4, RAET1E, PATZ1, BDKRB2, GLRB, WNT5A, HOXD1, FAXC, GPR161, PCDHB5, TGM1, MAJIN, ACHE, C2CD4A, CSF3, SOBP, PCDHGA6, SLC7A2, REEP2, CENPP, FRMD6, ARHGAP40, FGFRL1, ZNF185, NPEPL1, MUC1, TP53I11, NOS1, LHFPL6, HCLS1, TRPT1, S1PR1, FBLN2, UNC5B, ITGB1, PSEN2, BID, VAV3, RASSF6, CAMK2B, EYA4, MED24, ASIC2, FXYD1, ARHGAP42, SDK1, NEURL1, RBM28, NEUROD2, NRG2, PRR36, NRIP3, NFIL3, ABI1, CCNB3, ZNF566, DLX4, TSN, ENSA, MCMDC2, RHOT1, LPXN, AKT3, FOXF2, HLF, MOCOS, S100P, RBP4, MAMDC2, VANGL2, HERPUD1, TBL1X, SIGMAR1, PARN, PTGES, CCDC184, CASP14, TIAM2, CFAP58, SPACDR, ARHGEF37, AGR2, CLCN7, G0S2, SMARCA2, BEST2, IFIT1, MLPH, CD163L1, STK33, THEMIS2, ZNF281, ZNF736, LYPD6, JCAD, KLF14, NR6A1, NFE2L2, TCAF2, FRS2, GUCY1B1, FAM43B, FBLN5, FLYWCH2, CLCC1, ZNF155, MFNG, SLFN13, PLA2G4E, EFNB3, MFAP5, PCDHA6, COL9A3, FPGT-TNNI3K, ZCCHC17, ZNF626, ODAD2, IL17RE, RPL17, ADAMTS6, DISP3, CCDC120, UPK3BL1, GPC6, IFRD1, TEX19, FSCN2, TM6SF1, ANKRD11, LTBP2, MYL2, FUZ, IL6, CLMN, STAT5A, NAV1, MMP9, KRT34, PSMA1, PADI2, TRIM22, VEGFA, CYP2D6, QTRT2, SLC16A10, ARMCX1, FSTL1, TUBAL3, RARA, THY1, BEX4, SERPINC1, QTGAL, DLG1, SCIN, BMAL2, SAXO5, DACT1, ZNF90, NIBAN1, EVA1C, ZNF618, ADRA1D, SLC16A5, EEIG2, KIAA1217, C8orf88, COL27A1, EPHB6, CALML3, CEP85L, PCDHA1, CRYBG2, SYPL2, RAB17, ERC1, GAS6, ANXA8L1, ZNF469, FNDC4, ICAM2, NAV2, DLX2, KCNJ3, PHF23, NUDT11, H1-5, IRF7, IFI44, ACTBL2, CACNG8, EHF, FLI1, FMC1, DRD2, PLEKHH2, MYL9, TGFB2, CPA4, ADGRL1, RBBP8NL, LRP12, BASP1, SCG5, NRROS, SVEP1, CDIP1, BICDL1, CSF2, ZNF300, ANK2, DHRS12, ZNF512, GDF1, ZFP28, GPRASP2, FLVCR2, TICAM2, PCDHAC1, PER3, PCSK5, HACD4, SERPINE2, DHX30, SLC38A5, ZNF404, SH3KBP1, HS3ST2, NECTIN1, NME4, ZIC2, CD46, EPS15, MAPT, GPR176, PCBD1, L1CAM, COCH, PYGO1, DDX60, AS3MT, GAREM1, STC2, TTYH2, GDPD3, UFD1, WDR31, ZNHIT3, GGT5, INSL6, ANAPC10, RTKN, FBXW10B, ARL5A, ERMARD, ODR4, ACSL1, SFMBT2, SPINK5, ZNF484, GDPD1, RPE, KLK1, PTGS1, PCDH7, SALL4, USP46, TNFRSF11B, BTBD16, PCDHGB2, PSCA, KAT5, ALDH1A2, PNPLA6, TRDMT1, GDA, ADGRL2, UBB, LMAN2L, APEX2, ACP3, MED12L, CSDC2, UCHL1, TAGLN, WNT7A, ARMC12, HFE, DLC1, MARCKSL1, SCN8A, TFPI2, PRKCQ, DSP, FMC1-LUC7L2, CAPN8, CALHM2, IQCE, NONO, WNK3, CDYL2, NHS, LGR6, OR2H2, CDK5RAP3, SLC43A3, CLCN5, ATOH7, ZNF572, SECTM1, RTN3, SMAD7, SUSD2, ANO1, DUOX2, SLC45A1, VCAN, ISM2, PITPNC1, S1PR3, NECTIN3, FRAS1, ZNF365, ANKRD46, RALGPS2, RFTN1, ACP5, PTPN11, GRB10, DTL, SSBP3, MUCL3, ACSS2, SLC35C1, DRC11, GSTM1, FGF5, PDK4, HOXB13, CAVIN4, LDHB, ABI3BP, TNXB, MPP7, BCL11A, SPOCK1, NFKBIB, PINLYP, SCNN1A, NKPD1, SPINT2, SELENOP, CPLX3, CCDC7, CHAD, NECAB3, INTS9, UNC13A, TLE6, MYEF2, CREBZF, GNL3L, SNPH, NR4A2, HTATIP2, TMPRSS13, FMNL3, OSBP2, PPFIBP2, EFEMP2, GSN, FLRT2, ZNF419, DDX11, SULT1E1, ZNF415, SERPINB8, CUEDC1, TRIM9, ACSF2, KAT14, GTPBP3, LAMC2, PRXL2B, ACTN2, ZNF737, TRPA1, APOBEC3H, DEGS2, CDKN3, ST3GAL3, BEX3, ADAMTSL3, FMN1, CREBBP, OAT, RIGI, PNLDC1, ITGBL1, CARD11, MMP1, ELFN1, ZNF20, CD14, ECHDC3, IQCN, ARHGAP26, DYSF, AP1M1, TNFAIP2, ZNF30, ZNF398, PDE4D, AUTS2, TATDN1, CCDC85A, INHBE, NCOA7, FIGNL1, C1QTNF6, SULT4A1, FAM25A, PPP1R3G, HAS2, CENPW, ZNF345, MT1X, IFI27, CYP27C1, FAM171A1, SRPX, FBXW11, PTK6, NUDT10, DCTN1, MSX1, DOLPP1, FOXP1, EMX2, CSF1, RALGPS1, FASTK, CYP26B1, TXNRD1, PACSIN2, ZNF69, PCDHB2, FBP1, ARK2C, AHRR, SULT2B1, STRA6, HOMER2, CDH11, PCOLCE2, SCG2, CDHR4, SAPCD1, MAN1B1, FAM107B, NCOA4, FAM86B2, CNRIP1, DRAM1, EIF4E3, APLP2, SRSF1, IL20RA, PPHLN1, PLPP7, LAMA2, ZFP42, SMAD6, GABPB1, ZNF182, ZNF470, GPX3, GCAT, STON1, ZNF429, ZNF157, CHST10, ITGA2B, SMOX, LAMA1, RNF145, AGL, SOCS2, CNIH3, TACC2, CERS3, ANO6, LMO2, AMPH, AGER, PI15, DDX3Y, INHBB, MAF, PCK2, TRAPPC11, COMT, SAA2, EDNRA, NFAT5, NPL, SLC4A8, EDARADD, TNNI2, ACBD4, WDR46, NUP54, NDRG1, GJA1, RIPOR2, ZBTB7C, BDNF, BCL2, ROR2, PDK1, IFNK, ZNF644, CARHSP1, SATB1, LZTS1, KCTD16, HERC5, DEDD2, GRB7, TTC7A, LYPLA1, H3C12, KCP, PAPSS2, RRAGB, IL7R, MAP3K7, SH3GL3, DCAKD, PRKAA2, SSTR1, CHRNB4, RGL2, AMIGO2, UBE2C, VAMP5, CDK2AP1, BAMBI, RPS17, MSRB3, LRRC26, DKC1, ITGA4, TOX, KCNMB4, ATAD3A, HAS1, ENG, SMO, KIFC3, KIF5A, DIAPH3, CPAMD8, HOXA3, EWSR1, METTL23, DCN, AP4S1, POLR1H, ETV1, ZNF454, ANO4, SYNPO, CHST2, MBNL1, ANAPC15, IL12RB2, BKGD, SP100, CXCL6, PSMA5, SLC4A9, DNAJC12, ROBO4, SPARC, REP15, TADA2A, CEACAM1, GIPC1, ZNF750, NEDD4L, DHRS4L2, JDP2, PSMD1, NKIRAS2, GALNT5, SLC10A5, CA9, APOL1, COL5A1, POLR3E, EDAR, CXCL14, LRP3, XKR3, FAM114A1, TDRD9, NECAB1, UGT1A7, TMEM74, ZSCAN18, C1orf56, CACNA2D3, ENTPD2, RAPGEF4, B4GALNT1, IFI6, BLACAT1, MPP1, LRRC8E, CACHD1, SLC39A6, SERPINB9, BEND7, CACNA2D1, ZNF665, VIM, PLAAT4, ZNF578, GRHL1, CDH13, INSYN2B, RGCC, MPV17L, HRG, STMN3, IFT27, NEDD4, GSTT2B, GTPBP8, BICDL2, PCDHB6, ZNF493, NXN, PPP6R2, CD74, IKBKE, NPM2, CYP4B1, ZNF732, ZEB1, KIAA0513, CPA5, BDKRB1, FBXL4, SSH2, CDH16, MANEAL, DKK3, SLC12A4, LRRC8A, HBEGF, GGA1, SHTN1, HRK, APTX, ATP13A2, ZFY, TNNT2, DENND6B, CASTOR1, SYTL3, PNMA2, NTSR1, CUL3, EPHX4, PHKA1, H3C6, SIRPA, IFIT3, PSMG4, CYP2R1, ANKRD45, ADAM15, ACOT4, CX3CL1, SLC24A5, MAB21L1, TTLL7, PRAG1, FSD1, ZNF226, HIPK1, PLA2G6, RTKN2, CTSH, PRKACB, PIP5KL1, QRICH2, SLPI, PPARD, IGFBP5, SUSD5, VCF1, SCAND1, CLPTM1, XYLT1, TGM4, STAU2, REPIN1, GREP1, FAHD1, SYNE4, SCNN1B, TMEM98, MLH1, EIF1AY, PIANP, MSRB2, ITPRIPL1, WNT5B, DLX3, ZFYVE27, CCBE1, SLC6A17, TRPC1, CASP10, SUN1, COMMD9, PML, ADRB2, ZNF790
Column: pone.0215504.s010.xlsx-GeneAcc__Gene_Symbol-Gene_Symbol
Caption: growth and developmental factors, cellular adhesion factors, Zn finger proteins and cellular membrane changes (**S5 Table**)  DAVID analysis.(XLSX)  Click here for additional data file

Paper: PMC6476498 (part 2 of 2)
